Paper: PMC3109589
Gene lists read by software from the paper's tables and supplementary files (Rummagene). Names were converted to human gene symbols, whatever the organism studied; row order is not kept.

Column: bcr2832.nxml--Gene_and_variant
Genes (6): RAD50 PALB2 BRIP1 CHEK2 BRCA2 BRCA1
